Paper: PMC5617496
Gene lists read by software from the paper's tables and supplementary files (Rummagene). Names were converted to human gene symbols, whatever the organism studied; row order is not kept.

Column: oncotarget-08-62183-s003.docx-0-Supplementary_Table_4_Roles_of_the_tested_genes_in_the_current_study_1
Caption: [43-56]. A more detailed list of the function of these genes is found in **Supplementary Table 4**
Genes (8): TP63, GREB1, EPHB6, PRKCZ, TRIM29, CX3CL1, KLK5, HRAS
